Source: Rummagene, which extracts columns of genes from supplementary tables. Genes are given as human symbols even where the study used another organism, and not in the table's order.

Genes (5): TRPA1, TRPM2, TRPM8, TRPV1, TRPV4
Column: fimmu-11-00180.nxml--Pro-VHS_function; fimmu-11-00180.nxml--Pro-inflammatory_function
Caption: in the immune pathogenesis of IBD has been highlighted in human and animal studies (**Table 3**)  The function of TRP channels in pathophysiology of colitis modelsTRP channelTRPV1TRPA1TRPV4TRPM2Anti-inflammatory functionTRPM8

Paper: PMC7044176
